Paper: PMC11040978 (part 1 of 2)
Source: Rummagene, which extracts columns of genes from supplementary tables. Genes are given as human symbols even where the study used another organism, and not in the table's order.

Column: 40246_2024_Article_571.nxml-Table_1-Gene
Genes (16): AMT, CLPTM1L, DRC4, EEFSEC, IRF5, IRX4, LY6K, MRPS30, PPP1R14A, PSCA, RCCD1, SMAD3, SPATA2L, THBS3, THEM6, TPCN2

Column: 40246_2024_Article_571.nxml-Table_2-Gene
Genes (5): APOBEC3A, CASP9, GPX1, NEK10, THBS3

Column: 40246_2024_571_MOESM1_ESM.xlsx-Table_S3-Unnamed_1
Genes (42): AMT, ATG4B, ATP13A1, CDK10, CFAP44, CHMP2B, CLMN, CREB3L4, DBNDD1, EEFSEC, GSTM1, GSTM2, HDLBP, HEG1, HOXB2, IREB2, IRF5, MAFF, MAU2, MDH1, MPHOSPH6, MTAP, MUC1, NCOA4, NKX3-1, OPRL1, PSMA4, QRICH1, RCCD1, RTEL1, SIDT1, SKIC8, SLC39A1, SPATA2L, SPATA33, SPG7, TET2, THBS3, TNNT3, TPM3, TRMO, VPS9D1

Column: 40246_2024_571_MOESM1_ESM.xlsx-Table_S4-Unnamed_1; 40246_2024_571_MOESM1_ESM.xlsx-Table_S4-Unnamed_3
Genes (11): APOBEC3A, CBX6, CDK10, EEFSEC, HLA-DRB5, IRF5, PSMA4, SLC39A1, SPATA33, THBS3, TNNT3

Column: 40246_2024_571_MOESM1_ESM.xlsx-Table_S5-Unnamed_1
Genes (8): CDK10, EEFSEC, IRF5, PSMA4, SLC39A1, SPATA33, THBS3, TNNT3

Column: 40246_2024_571_MOESM1_ESM.xlsx-Table_S5-Unnamed_18
Genes (8): APOBEC3A, BMP2, CASP8, CASP9, CDK10, GPX1, NEK10, NRG1

Column: 40246_2024_571_MOESM1_ESM.xlsx-Table_S6-Unnamed_1
Genes (55): AAGAB, AMT, BAIAP2L2, BHLHA15, CASP8, CDH16, CDK10, CHKB, CHMP1A, CLPTM1L, CPNE7, CRLF3, DBNDD1, DCST2, DRC4, FANCA, FIBP, FLACC1, FRMPD1, GEMIN4, HSD17B1, IREB2, IRX4, LY6K, MAEA, MARCHF11, MMP7, MRPS30, MSMB, MTAP, NICN1, PPP1R14A, PSCA, PSMA4, QRICH1, RCCD1, RUVBL1, S100A5, SHROOM1, SLC4A7, SLK, SMAD3, SPATA2L, SPATA33, SPIRE2, SYNJ2, TGFB2, THEM6, TPCN2, VPS9D1, WASHC2C, WDPCP, ZNF276, ZNF682, ZNF778

Column: 40246_2024_571_MOESM1_ESM.xlsx-Table_S7-Unnamed_1; 40246_2024_571_MOESM1_ESM.xlsx-Table_S7-Unnamed_3
Genes (23): AMT, APOBEC3B, CDK10, CLPTM1L, DBNDD1, DEF8, DRC4, IRX4, LY6K, MRPS30, MTAP, NRG1, PPP1R14A, PSCA, RCCD1, SMAD3, SPATA2L, THBS3, THEM6, TPCN2, TRMO, VPS9D1, XPA

Column: 40246_2024_571_MOESM1_ESM.xlsx-Table_S8-Unnamed_1
Genes (17): AMT, CDK10, CLPTM1L, DBNDD1, DRC4, IRX4, LY6K, MRPS30, MTAP, PPP1R14A, PSCA, RCCD1, SMAD3, SPATA2L, THEM6, TPCN2, VPS9D1

Column: 40246_2024_571_MOESM1_ESM.xlsx-Table_S9-Unnamed_1
Genes (15): CHMP2B, CHST11, CREB3L4, DPEP1, EIF4B, GREM1, IGFBP3, MST1, MTAP, NCAN, PDCD6IP, PGD, PTGR1, SPINT2, SPON2

Column: 40246_2024_571_MOESM1_ESM.xlsx-Table_S10-Unnamed_1
Genes (6): CREB3L4, MIA, NCAN, PDCD6IP, SPINT2, SYK

Column: 40246_2024_571_MOESM1_ESM.xlsx-Table_S12-Table_S12_The_list_of_druggable_genes_for_SMR
Genes (994): AAK1, ABCA1, ABCB1, ABCB11, ABCB4, ABCB5, ABCB6, ABCB7, ABCC1, ABCC10, ABCC11, ABCC12, ABCC2, ABCC3, ABCC4, ABCC5, ABCC6, ABCC8, ABCC9, ABCG1, ABCG2, ABHD12, ABL1, ABL2, ACE, ACHE, ACVR1, ACVR1B, ACVRL1, ADAM10, ADAM12, ADAM17, ADCY1, ADHFE1, ADORA1, ADORA2A, ADORA3, ADRA1A, ADRA2A, ADRB1, AFP, AGTR1, AHR, AKR1A1, AKR1B1, AKT1, AKT2, AKT3, ALDH1A1, ALDH1A2, ALDH1B1, ALDH2, ALDH3A1, ALDH3A2, ALDH3B2, ALDH4A1, ALDH5A1, ALDH6A1, ALDH7A1, ALDH8A1, ALDH9A1, ALOX15, ALOX5, ALOX5AP, AMD1, ANGPT1, ANGPT2, AOC3, AOX1, APEX1, APH1A, APH1B, APOB, APP, ARNT, ARSA, ATP1A1, ATP1A2, ATP1A3, ATP1A4, ATP4A, ATP7A, ATP7B, AURKA, AURKC, AVPR1A, AVPR2, BCHE, BDKRB1, BIRC2, BIRC3, BLK, BMP2K, BMPR1B, BMX, BRAF, BRSK1, BTK, C5, CA1, CA12, CA14, CA2, CA3, CA6, CA9, CACNA1B, CACNA1C, CACNA1D, CACNA1F, CACNA1G, CACNA1I, CACNA1S, CACNA2D1, CACNA2D2, CALCA, CALCR, CALCRL, CAMK2A, CAMK2B, CAMK2D, CAMK2G, CAMKK1, CAMKK2, CASP1, CASP8, CASR, CAT, CBR1, CBR3, CCKAR, CCKBR, CCL2, CCN2, CCNA1, CCNA2, CCNB1, CCNB2, CCNB3, CCND1, CCND2, CCND3, CCNE1, CCNT1, CCR1, CCR2, CCR5, CD2, CD200, CD22, CD274, CD276, CD33, CD37, CD38, CD4, CD40, CD40LG, CD44, CD5, CD6, CD70, CD74, CD79B, CD80, CD86, CDA, CDH3, CDK13, CDK16, CDK19, CDK2, CDK4, CDK5, CDK6, CDK7, CDK8, CDK9, CDKL2, CDKL5, CEACAM5, CEACAM6, CELA1, CETP, CFTR, CHAT, CHEK1, CHRM3, CHRNA1, CHRNA2, CHRNA3, CHRNA4, CHRNB2, CHRNB4, CHRND, CHRNE, CHST10, CHST12, CHST3, CHST4, CHST5, CHST7, CHST8, CHST9, CILK1, CIT, CLCA1, CLCA2, CLCA4, CLCN2, CLDN18, CLK1, CLK4, CMA1, CNR1, COMT, CPS1, CRHR1, CSF2, CSF3R, CSK, CSNK1A1, CSNK1D, CSNK2A1, CTLA4, CTSB, CTSD, CTSK, CTSL, CTSS, CTSV, CXCR1, CXCR4, CXCR5, CYB5R3, CYP11A1, CYP11B1, CYP17A1, CYP19A1, CYP1A1, CYP1A2, CYP1B1, CYP20A1, CYP24A1, CYP26A1, CYP27A1, CYP27B1, CYP2C18, CYP2C19, CYP2C8, CYP2C9, CYP2D6, CYP2E1, CYP2J2, CYP39A1, CYP3A4, CYP3A43, CYP3A5, CYP3A7, CYP46A1, CYP4B1, CYP51A1, DAGLA, DAGLB, DAPK2, DCLK1, DCLK3, DCPS, DDC, DDR2, DHODH, DHRS1, DHRS12, DHRS2, DHRS3, DHRS4, DHRS7, DHRS7B, DHRS9, DKK1, DLL4, DMPK, DNMT1, DNMT3A, DPEP1, DPP9, DRD2, DRD3, DRD4, DSTYK, DYRK1A, DYRK1B, DYRK2, EBP, EBPL, EDNRA, EDNRB, EGFR, EGLN1, EGLN3, EIF2AK4, EIF4E, ENG, EPCAM, EPHA1, EPHA2, EPHA3, EPHA4, EPHA5, EPHA6, EPHA7, EPHA8, EPHB1, EPHB2, EPHB6, EPHX1, EPHX2, ERBB2, ERBB3, EREG, ESR1, ESR2, ESRRB, F10, F3, F7, FAAH, FABP1, FAP, FCER2, FCGR1A, FCGR2B, FDFT1, FDPS, FER, FFAR1, FGF1, FGF18, FGF2, FGF4, FGFR1, FGFR2, FGFR3, FGFR4, FGR, FKBP1A, FKBP1B, FKBP4, FKBP5, FLT1, FLT3, FLT4, FMO1, FMO2, FMO3, FMO4, FMO5, FN1, FOLH1, FOLR1, FRK, FYN, GABBR2, GABRA1, GABRA2, GABRA3, GABRA4, GABRA6, GABRB1, GABRB2, GABRB3, GABRG1, GABRG2, GANAB, GART, GC, GFER, GGCX, GHR, GHRHR, GHRL, GHSR, GIPR, GLA, GLP1R, GLP2R, GLRA1, GLUL, GMNN, GNRHR, GPA33, GPC3, GPD2, GPER1, GPNMB, GPR17, GPX7, GRIA1, GRIA2, GRIA3, GRIA4, GRIK2, GRIK3, GRIK4, GRIK5, GRIN2C, GRIN2D, GRIN3B, GRK4, GRK7, GRM1, GRM2, GSK3A, GSK3B, GSR, GSS, GSTCD, GSTM1, GSTM3, GSTM5, GSTO1, GSTO2, GSTP1, GSTT2B, GSTZ1, GUCY1B1, GUCY2C, H1-1, HAGH, HAMP, HBEGF, HCK, HCRTR1, HCRTR2, HDAC1, HDAC10, HDAC11, HDAC4, HDAC5, HDAC6, HDAC7, HDAC8, HDAC9, HGF, HIF1A, HIPK1, HIPK2, HIPK3, HIPK4, HMGCR, HNF4A, HNMT, HPD, HRH2, HRH3, HRH4, HSD11B1, HSD17B1, HSD17B10, HSD17B14, HSP90AA1, HSP90AB1, HSPB1, HTR1B, HTR2A, HTR2B, HTR2C, HTR3A, HTR3B, HTR4, HTR5A, HTR6, HTR7, IAPP, ICAM1, ICAM3, ICOS, ICOSLG, IFNA5, IFNA6, IFNA8, IFNAR1, IFNAR2, IFNG, IFNGR1, IFNGR2, IGF1, IGF1R, IGF2, IKBKB, IKBKE, IL10, IL11RA, IL12B, IL12RB1, IL15, IL17A, IL17F, IL18, IL1A, IL1B, IL1R1, IL1R2, IL2, IL22, IL23A, IL2RA, IL2RB, IL4, IL4R, IL5, IL5RA, IL6, IL6R, IL6ST, IL9, IMPA1, IMPDH1, INHBA, IRAK3, ITGA2, ITGA2B, ITGA4, ITGA5, ITGAE, ITGAL, ITGAV, ITGB1, ITGB2, ITGB5, ITGB6, ITGB7, ITK, JAK1, JAK2, JAK3, KCNH2, KCNJ8, KCNK10, KCNK2, KCNN4, KCNQ1, KCNQ2, KCNQ4, KDR, KEAP1, KIF11, KIR2DL1, KIT, KLKB1, KMT2A, KRT18, LACTB, LAMA1, LAMA3, LAMA4, LAMA5, LAMB1, LAMB4, LAMC1, LAMC2, LAMC3, LAP3, LATS1, LATS2, LHCGR, LMNA, LPAR2, LTA4H, LTBR, LTK, MADCAM1, MAG, MAK, MAN2B1, MAOB, MAP2K2, MAP2K3, MAP2K4, MAP2K5, MAP2K6, MAP2K7, MAP3K10, MAP3K12, MAP3K13, MAP3K4, MAP3K7, MAP3K9, MAP4K1, MAP4K3, MAP4K4, MAP4K5, MAPK1, MAPK10, MAPK13, MAPK14, MAPK3, MAPK8, MAPK9, MARK1, MARK2, MARK3, MARK4, MAST1, MAT1A, MATK, MBNL1, MC3R, MC4R, MCAM, MDM2, MELK, MERTK, MET, METAP1, METAP2, MGST1, MGST2, MGST3, MINK1, MKNK1, MKNK2, MLNR, MMP13, MMP14, MMP15, MMP16, MMP2, MMP26, MMP3, MMP7, MMP8, MMP9, MPL, MPO, MS4A1, MSLN, MST1R, MSTN, MTNR1B, MTTP, MUSK, MYH7, MYLK, MYLK2, MYLK3, MYLK4, NAT2, NCAM1, NCSTN, NECTIN4, NEK2, NFKB1, NGF, NGFR, NISCH, NNMT, NOS1, NOS2, NOS3, NOTCH1, NPC1, NPC1L1, NPY5R, NQO2, NR1H4, NR1I2, NR1I3, NR3C1, NR3C2, NRP1, NT5E, NTRK2, NTRK3, NTSR1, NUAK1, NUAK2, ODC1, OPRD1, OPRK1, OPRL1, OPRM1, P2RX1, PAK1, PAK3, PAK4, PAK5, PAK6, PARP1, PARP2, PDCD4, PDE10A, PDE11A, PDE3B, PDE4A, PDE4C, PDE4D, PDE5A, PDE6C, PDE8A, PDE8B, PDGFRA, PDGFRB, PDPK1, PGF, PGR, PHKG1, PHKG2, PIGF, PIK3CA, PIK3CB, PIK3CG, PIM1, PIM2, PIP4K2B, PIP5K1A, PKM, PKN1, PKN2, PLA2G10, PLA2G2D, PLA2G4A, PLA2G7, PLAT, PLD1, PLG, PLGLB2, PLK1, PLK4, PMP22, PNMT, POLA1, POLD1, PON1, PON2, PON3, POR, PORCN, PPARD, PPARG, PPAT, PPIB, PPP3CA, PRCP, PRKAA1, PRKAA2, PRKACA, PRKCA, PRKCB, PRKCD, PRKCG, PRKCH, PRKCI, PRKCQ, PRKCZ, PRKD2, PRKD3, PRKG2, PRLR, PRP4K, PRPF4, PSEN1, PSEN2, PSMB1, PSMB2, PSMB5, PTGER1, PTGER2, PTGER3, PTGES, PTGFR, PTGIR, PTGS1, PTGS2, PTH1R, PTHLH, PTK2B, PTK6, PTPN7, PTPRC, RAB9A, RAF1, RAMP1, RARA, RARB, RECQL, REN, RET, RIOK1, RIOK2, RIOK3, RIPK1, RIPK2, ROCK1, ROCK2, RORC, ROS1, RPS6KA1, RPS6KA2, RPS6KA4, RPS6KA5, RPS6KA6, RPS6KB1, RRM1, RTN4, RXRG, S1PR4, SCN1A, SCN2A, SCN3A, SCN4A, SCN7A, SCNN1A, SCTR, SDC1, SELE, SERPINA7, SERPINC1, SGK3, SHBG, SHH, SI, SIGMAR1, SIK1, SIK3, SIRT1, SLAMF7, SLC10A1, SLC10A2, SLC12A1, SLC12A3, SLC13A1, SLC13A2, SLC13A3, SLC15A1, SLC15A2, SLC16A1, SLC18A2, SLC1A1, SLC22A14, SLC22A15, SLC22A16, SLC22A17, SLC22A2, SLC22A3, SLC22A7, SLC22A8, SLC22A9, SLC27A1, SLC28A1, SLC28A2, SLC29A1, SLC2A5, SLC34A2, SLC40A1, SLC47A1, SLC5A1, SLC5A2, SLC5A4, SLC5A6, SLC67A1, SLC6A1, SLC6A2, SLC6A3, SLC6A4, SLC6A6, SLC7A5, SLC7A7, SLC7A8, SLC9A1, SLC9A3, SLCO1A2, SLCO1B1, SLCO1B3, SLCO1C1, SLCO2B1, SLCO4A1, SLCO5A1, SLK, SMO, SNAP25, SOD1, SOD2, SOD3, SPP1, SQLE, SRD5A1, SRD5A2, SRD5A3, SRMS, SRPK1, SRPK2, SST, SSTR1, SSTR4, SSTR5, STEAP1, STK10, STK11, STK16, STK17A, STK17B, STK24, STK25, STK3, STK33, STK35, STK4, STS, SULF1, SULT1E1, SULT2A1, SULT2B1, SULT4A1, SV2A, SYK, TAAR1, TACR1, TACR2, TAF1A, TAOK1, TAOK3, TBXA2R, TBXAS1, TDP1, TEC, TEK, TESK1, TFRC, TGFA, TGFB1, TGFB2, TGFB3, TGFBR1, TGFBR2, THPO, THRA, THRB, TIE1, TLK2, TNC, TNFRSF10A, TNFRSF10B, TNFRSF12A, TNFRSF13C, TNFRSF1A, TNFRSF8, TNFRSF9, TNFSF11, TNFSF13B, TNFSF14, TNFSF4, TNIK, TNK2, TNKS2, TNNI3K, TOP2A, TOP2B, TP53, TPBG, TPMT, TPO, TRPA1, TRPM8, TSG101, TSHR, TSLP, TTK, TTR, TUBB1, TUBB2A, TUBB2B, TUBB4A, TXK, TYK2, TYR, TYRO3, TYRP1, UGCG, UGT1A6, UGT2B10, UGT2B28, UGT2B4, ULK2, ULK3, VDR, VEGFA, VIM, VKORC1, VRK2, VWF, XDH, XIAP, ZAP70

Column: 40246_2024_571_MOESM1_ESM.xlsx-Table_S12-Unnamed_1
Genes (988): AADAT, ABAT, ABCA4, ABCA7, ABCB8, ABHD16A, ACACA, ACACB, ACE2, ACKR3, ACLY, ACP1, ACP3, ACR, ACVR2A, ACVR2B, ADA, ADAM33, ADAM8, ADAM9, ADAMTS1, ADAMTS4, ADAMTS5, ADCY5, ADCYAP1R1, ADH1A, ADH1B, ADH1C, ADH4, ADH5, ADH6, ADH7, ADK, ADORA2B, ADRA1B, ADRA1D, ADRA2B, ADRA2C, ADRB2, ADRB3, AGPAT2, AGTR2, AHCY, AKR1B10, AKR1C1, AKR1C2, AKR1C3, ALB, ALDH1A3, ALK, ALOX12, ALPG, ALPI, ALPL, AMPD1, AMPD2, AMPD3, AMY1B, AMY2A, ANKK1, ANPEP, AOC1, AOC2, APAF1, APLNR, APOBEC3A, AR, ARAF, AREG, ASIC1, ATF1, ATG4B, ATIC, ATM, ATP12A, ATP4B, ATP6V1B1, ATR, AURKAIP1, AURKB, AVPR1B, AXIN2, AXL, AZIN1, BACE1, BAD, BCAT1, BCL2, BCL2A1, BCL2L1, BCL2L10, BCL2L2, BCR, BDKRB2, BHMT, BHMT2, BIRC5, BLM, BMP1, BMP4, BMPR1A, BRCA1, BRD3, BRD4, BRDT, BRS3, BRSK2, BSG, C1R, C3AR1, C8orf44-SGK3, CA13, CA4, CA5A, CA5B, CA7, CACNA1A, CACNA1H, CAD, CALM2, CALM3, CAMK1, CAMK1D, CAMK1G, CAMK4, CAPN1, CAPN2, CAPNS1, CARM1, CASK, CASP2, CASP3, CASP6, CASP7, CASP9, CCL11, CCL5, CCNE2, CCNH, CCR4, CCR6, CCR8, CCR9, CD14, CD19, CD248, CD28, CD3E, CD52, CD55, CDC25A, CDC25B, CDC25C, CDC42, CDC42BPA, CDC42BPG, CDC7, CDH2, CDK1, CDK11A, CDK14, CDK15, CDK17, CDK18, CDK5R1, CDKL1, CDKL3, CDKN1A, CEACAM3, CEL, CES1, CES2, CFD, CHEK2, CHIA, CHRM1, CHRM2, CHRM4, CHRM5, CHRNA5, CHRNA6, CHRNA7, CHRNB1, CHRNB3, CHRNG, CHST1, CHST11, CHST13, CHST2, CHST6, CHUK, CISD1, CLK2, CLK3, CMKLR1, CNR2, COQ8A, COQ8B, CPA1, CPA3, CPB1, CPB2, CPM, CPN1, CPT1A, CPT2, CREBBP, CRIPTO, CRLF2, CSF1, CSF1R, CSF2RA, CSNK1A1L, CSNK1E, CSNK1G1, CSNK1G2, CSNK1G3, CSNK2A2, CTDSP1, CTNNB1, CTRB1, CTRC, CTSA, CTSC, CTSE, CTSF, CTSG, CTSH, CTSZ, CX3CR1, CXCL10, CXCL8, CXCR2, CYBB, CYP11B2, CYP26C1, CYP2A13, CYP2A6, CYP2A7, CYP2B6, CYP2F1, CYP2R1, CYP2S1, CYP4A11, CYP4F11, CYP4F12, CYP4F2, CYP4F3, CYP4F8, CYP4Z1, CYP7A1, CYP7B1, CYP8B1, CYSLTR1, DAO, DAPK1, DAPK3, DBF4, DBH, DCK, DCLK2, DDO, DDR1, DHCR7, DHFR, DHFR2, DHRS13, DHRS4L2, DHRS7C, DHRSX, DIO1, DLK1, DMD, DNAJA1, DNMT3B, DNPEP, DOT1L, DPEP2, DPP4, DPP7, DPP8, DPYD, DRD1, DRD5, DUSP3, DUT, DYRK3, DYRK4, ECE1, EEF2, EEF2K, EGFL7, EGLN2, EIF2AK1, EIF2AK2, EIF2AK3, EIF4A1, EIF4H, ELANE, ELAVL1, ELOVL3, ELOVL6, ENGASE, ENPEP, ENPP2, EP300, EPAS1, EPHA10, EPHB3, EPHB4, EPOR, ERBB4, ERCC5, ERG, ERN1, ESRRA, F11, F13A1, F2, F2R, F2RL1, F5, F8, F9, FAAH2, FABP2, FABP4, FARS2, FASN, FBP1, FEN1, FFAR2, FGA, FGB, FGF16, FGG, FKBP2, FNTA, FNTB, FOS, FPGS, FPR1, FPR2, FSHR, FUCA1, FUCA2, G6PC1, G6PD, GAA, GABBR1, GABRA5, GABRG3, GABRR1, GABRR2, GAK, GALE, GALK1, GALR3, GAPDH, GBA1, GBA2, GCGR, GCK, GCLC, GGH, GGPS1, GLB1, GLI2, GLO1, GLRA2, GLRA3, GPBAR1, GPR119, GPR35, GPR50, GPR55, GPX1, GPX2, GPX3, GPX4, GPX6, GRIK1, GRIN1, GRIN2A, GRIN2B, GRIN3A, GRK1, GRK2, GRM3, GRM4, GRM5, GRM6, GRM8, GSTA1, GSTA2, GSTA3, GSTA4, GSTA5, GSTK1, GSTM2, GSTM4, GSTT1, GUCY1A1, GZMB, H1-0, H1-2, H1-4, H1-5, HAO1, HAO2, HASPIN, HCAR2, HCN1, HCN4, HDAC2, HDAC3, HDC, HKDC1, HLA-A, HLA-DRA, HLA-DRB1, HLA-DRB5, HLCS, HNRNPA1, HPGD, HPGDS, HPRT1, HPSE, HRAS, HRH1, HSD11B2, HSD17B11, HSD17B2, HSD17B3, HSD17B7, HSD3B2, HSP90B1, HSPA5, HTR1A, HTR1D, HTR1E, HTR1F, HTR3C, HTR3D, HTR3E, HTT, HUNK, IARS1, ICMT, IDE, IDO1, IFNA1, IFNA10, IFNA2, IFNA4, IFNA7, IGFBP1, IGFBP2, IGFBP3, IGFBP4, IGFBP5, IGFBP6, IKBKG, IL13, IL17RA, IL3RA, IMPA2, IMPDH2, INSR, INSRR, IRAK1, IRAK4, ITGB3, JUN, KARS1, KAT2B, KCNA3, KCNA5, KCNE1, KCNH6, KCNJ1, KCNJ11, KCNJ2, KCNJ9, KCNK18, KCNK3, KCNK9, KCNMA1, KCNN1, KCNN2, KCNN3, KCNQ3, KCNQ5, KDM1A, KDM2A, KDM4A, KDM4C, KDM5C, KHDRBS1, KHK, KIR2DL3, KIR2DL4, KISS1R, KLF5, KLK1, KLK3, KMO, KRT19, KRT8, KYNU, L3MBTL1, LAMA2, LAMB2, LAMB3, LARS1, LCK, LDHA, LDHB, LDLR, LIG1, LIMK1, LIMK2, LINGO1, LIPA, LIPE, LIPF, LIPG, LIPM, LNPEP, LPAR1, LPAR3, LPL, LRRK2, LSS, LTA, LTB, LTB4R, LYN, MAGEA3, MAN1B1, MANBA, MAOA, MAP2K1, MAP3K1, MAP3K11, MAP3K14, MAP3K15, MAP3K19, MAP3K2, MAP3K3, MAP3K5, MAP3K6, MAP3K8, MAP4K2, MAPK11, MAPK12, MAPK15, MAPK6, MAPK7, MAPKAPK2, MAPKAPK3, MAPKAPK5, MAPT, MBTPS1, MC1R, MC2R, MC5R, MCHR1, MCHR2, MCL1, MCOLN3, ME1, MGAM, MGLL, MGMT, MLX, MLYCD, MME, MMP1, MMP10, MMP17, MMP20, MMP25, MMP27, MPI, MRGPRX1, MTAP, MTNR1A, MTOR, MUC1, MUC16, MUC5AC, MVD, MYH6, MYO3A, MYO3B, MYT1, NAAA, NAALAD2, NAE1, NAMPT, NAT1, NCEH1, NCOA3, NCOR2, NEK1, NEK11, NEK3, NEK4, NEK6, NEK7, NEK9, NFKBIA, NIM1K, NKTR, NLK, NLRP3, NMBR, NMT1, NOD1, NOD2, NOX1, NOX4, NPFFR1, NPFFR2, NPPA, NPR1, NPSR1, NPY1R, NQO1, NR1D1, NR1D2, NR1H2, NR1H3, NR2C2, NR2E3, NR4A1, NR4A2, NR5A1, NTRK1, OTC, OXER1, OXSR1, OXTR, P2RX3, P2RX4, P2RX7, P2RY1, P2RY12, P2RY2, P2RY6, P4HTM, PADI1, PADI3, PAH, PAK2, PAM, PAOX, PARP3, PARP4, PASK, PBK, PCK1, PCSK9, PDCD1, PDCD1LG2, PDE1A, PDE1B, PDE1C, PDE3A, PDE4B, PDE6A, PDE7A, PDE7B, PDE9A, PDF, PDK1, PEPD, PGA5, PGD, PGGT1B, PHF8, PHOSPHO1, PI4KB, PIK3C2A, PIK3C2B, PIK3C2G, PIK3C3, PIK3CD, PIK3R1, PIM3, PIN1, PIP4K2C, PKD2, PKD2L1, PKLR, PKMYT1, PLA2G1B, PLA2G2A, PLA2G2E, PLA2G2F, PLA2G5, PLAA, PLAU, PLAUR, PLD2, PLK2, PLK3, PMEL, PNLIP, PNLIPRP2, PNP, POLB, POLE, PPARA, PPIA, PPIC, PPID, PPIE, PPIF, PPIG, PPIH, PPIL1, PPM1B, PPOX, PPP1CA, PPP5C, PRAME, PREP, PRKAB1, PRKACB, PRKCE, PRKD1, PRKX, PROKR1, PRSS1, PRSS3, PSCA, PSENEN, PSMB8, PSMD14, PSMG3, PTAFR, PTBP1, PTGDR, PTGDR2, PTGER4, PTH2R, PTK2, PTP4A1, PTPN11, PTPN12, PTPN13, PTPN2, PTPN22, PTPRA, PTPRB, PTPRF, PTPRS, PYGL, PYGM, QDPR, QPCT, RAD51, RANBP2, RAPGEF4, RARG, RASGRP3, RB1, RBBP9, RBP4, RCE1, RELA, RGS12, RGS4, RHD, RIPK4, RNASEH1, RNPEP, RPS27, RPS6KA3, RPS6KB2, RRM2, RXFP1, RXRA, RXRB, RYR1, RYR3, S100B, S1PR1, S1PR2, S1PR3, S1PR5, SAE1, SCARB1, SCD, SCD5, SCN10A, SCN11A, SCN5A, SCN8A, SCN9A, SCNN1B, SCNN1G, SCP2, SELL, SELP, SENP6, SENP7, SENP8, SERPINE1, SF3B3, SFRP1, SGK1, SGK2, SIGLEC5, SIGLEC6, SIGLEC9, SIK2, SIRT2, SIRT3, SLC11A2, SLC12A2, SLC12A5, SLC18A1, SLC19A1, SLC1A2, SLC1A3, SLC1A6, SLC1A7, SLC22A1, SLC22A10, SLC22A11, SLC22A12, SLC22A13, SLC22A4, SLC22A5, SLC22A6, SLC27A4, SLC28A3, SLC29A2, SLC2A1, SLC2A4, SLC44A4, SLC47A2, SLC5A10, SLC5A11, SLC5A7, SLC5A9, SLC6A11, SLC6A13, SLC6A5, SLC6A8, SLC6A9, SLCO2A1, SLCO3A1, SLCO4C1, SLCO6A1, SMAD3, SMG1, SMN1, SMN2, SMPD2, SMS, SNAP23, SNCA, SNRK, SOAT1, SOAT2, SORD, SOST, SPHK1, SRC, SRM, SRPK3, SSTR2, SSTR3, ST14, STAT1, STAT3, STAT5A, STAT5B, STAT6, STK32A, STK32B, STK32C, STK36, STK38, SULT1A1, SULT1A2, SULT1A3, SULT1B1, SULT1C2, SUV39H1, SV2C, TAB1, TACR3, TAOK2, TARS1, TBK1, TDO2, TERT, TESK2, TGM1, TGM3, TGM6, TH, TK1, TK2, TKT, TLR4, TLR7, TLR8, TLR9, TMPRSS11D, TNF, TNFRSF18, TNFRSF4, TNFSF10, TNFSF12, TNK1, TNKS, TNNC1, TNNI3, TNNT2, TOP1, TOP1MT, TPH1, TPH2, TPSAB1, TRAP1, TRHR, TRPM6, TRPV1, TRPV3, TRPV4, TSPO, TSSK1B, TTL, TUBB, TUBB4B, TUBB6, TUBB8, TXN, TXNRD1, TYMP, TYMS, UBA2, UBA6, UBE2N, UCHL1, UCHL3, UGT1A1, UGT1A10, UGT1A3, UGT1A4, UGT1A5, UGT1A7, UGT1A8, UGT1A9, UGT2A1, UGT2B11, UGT2B15, UGT2B17, UGT2B7, UGT8, ULK1, UMPS, USP2, USP47, UTS2, UTS2R, VAMP1, VAMP2, VCAM1, VCP, VEGFB, VIPR1, VIPR2, WEE1, WEE2, WNT3, WT1, XBP1, XPNPEP2, YARS1, YES1, YWHAG

Column: 40246_2024_571_MOESM1_ESM.xlsx-Table_S12-Unnamed_2
Genes (983): A2ML1, ABCA2, ACAN, ACKR1, ACP2, ACP5, ACP6, ACTN1, ADAM28, ADAMTS10, ADAMTS12, ADAMTS13, ADAMTS14, ADAMTS15, ADAMTS17, ADAMTS18, ADAMTS19, ADAMTS2, ADAMTS20, ADAMTS3, ADAMTS6, ADAMTS7, ADAMTS8, ADAMTS9, ADAMTSL1, ADAMTSL3, ADCYAP1, ADGRL1, ADIPOQ, ADM, ADM2, AEBP1, AFM, AGA, AGER, AGRN, AKT1S1, ALDH3B1, AMH, AMY1A, AMY1C, AMY2B, ANGPT4, ANGPTL3, ANGPTL4, ANGPTL6, ANTXR2, ANXA1, AOAH, APOA1, APOA4, APOA5, APOBEC3G, APOC1, APOC2, APOC3, APOE, APOF, APOH, APOL1, APOM, AQP1, AREG, ASGR1, ASIC2, ASIC3, ATP2A1, ATP2A3, ATP2B2, ATP2B3, ATP2B4, B4GALT1, BACE2, BCAM, BCL2L2-PABPN1, BDNF, BICD1, BMP10, BMP2, BMP3, BMP6, BMP8A, BMPR2, BOC, BOLA1, BPI, BPIFC, BRD2, BSPH1, BST1, BTD, BTN1A1, BTN3A3, C1QTNF5, C1QTNF6, C1QTNF9B, C1S, C2, C3, C4A, C4BPA, C4BPB, C5AR1, C6, C6orf15, C8G, C9, CA8, CACNB2, CACNB3, CACNG3, CADM3, CALCB, CALM1, CALR, CAPZA1, CAPZA2, CASQ2, CBLN3, CCDC3, CCDC80, CCK, CCL18, CCL19, CCL20, CCL21, CCL26, CCL27, CCL3, CCL7, CCN4, CCN5, CCR3, CCR7, CD151, CD160, CD164, CD180, CD200R1, CD226, CD244, CD247, CD27, CD300LF, CD300LG, CD34, CD36, CD46, CD48, CD53, CD58, CD5L, CD63, CD68, CD69, CD82, CD83, CD8A, CD8B, CD9, CD93, CD96, CD99, CDC42BPB, CDH1, CDH13, CDK11B, CDK3, CEACAM16, CEACAM7, CELA2A, CELA2B, CELSR3, CFB, CFH, CFHR1, CFHR2, CFHR3, CFHR4, CFHR5, CFI, CHAD, CHGB, CHI3L1, CHID1, CHIT1, CHL1, CHRD, CHRDL1, CHRNA9, CHSY1, CILP2, CLCN1, CLCNKA, CLEC14A, CLU, CNTF, CNTN1, CNTN4, COL11A1, COL11A2, COL13A1, COL17A1, COL18A1, COL1A1, COL1A2, COL20A1, COL23A1, COL24A1, COL25A1, COL26A1, COL27A1, COL28A1, COL2A1, COL4A1, COL4A2, COL4A3, COL4A4, COL5A1, COL6A1, COL6A3, COL8A1, COL8A2, COL9A3, COLEC10, CORIN, COXFA4, CP, CPAMD8, CPE, CPQ, CPT1B, CPXM1, CR1, CR1L, CR2, CRB1, CRB2, CREG2, CRELD2, CRIM1, CRISPLD2, CRLF1, CRP, CRTAC1, CRY2, CSF2RB, CSF3, CSH1, CSH2, CSHL1, CST2, CST3, CST5, CST9, CST9L, CTF1, CTRB2, CTRL, CTSW, CX3CL1, CXCL12, CXCL16, CXCL2, CXCL3, CXCL5, CXCL9, CXCR3, CYP26B1, DCD, DDX3X, DEFA1, DEFA1B, DEFA3, DEFA4, DEFA6, DEFB126, DEFB127, DGAT1, DHH, DKK2, DKK3, DKKL1, DLD, DMKN, DNASE1, DNASE1L3, DPT, DRAXIN, DSCAM, EDA, EDAR, EDDM3A, EDEM2, EDIL3, EFEMP1, EFEMP2, EFNA1, EFNA5, EFNB3, EFTUD2, EGF, EGFL8, EGFLAM, EHMT2, ELSPBP1, EMILIN2, ENOX1, ENPP1, ENPP3, ENTPD6, EPDR1, EPGN, EPO, ERAP1, ERP29, ERP44, ESAM, ESRRG, EXTL2, EYS, F12, F13B, F2RL2, FAM3B, FAM3C, FAS, FBLN1, FBLN2, FBLN5, FBN1, FBN2, FCAR, FCER1A, FCGR2A, FCGR2C, FCGR3A, FCGRT, FCRL1, FCRL2, FCRL3, FCRL5, FCRL6, FES, FFAR4, FGF10, FGF12, FGF17, FGF21, FGF3, FGF5, FGF7, FGF9, FGFBP2, FGFRL1, FGL1, FKBP14, FKBP1C, FKRP, FKTN, FLNA, FLT3LG, FREM1, FRZB, FSTL4, FSTL5, FURIN, FZD10, FZD9, GALC, GALNS, GALNT2, GALR1, GAST, GCG, GDF15, GDF5, GDF7, GFOD2, GFPT1, GFRA3, GGT1, GH1, GH2, GIP, GKN1, GKN2, GNAS, GP1BA, GP2, GPC5, GPC6, GPLD1, GPM6A, GPR142, GREM1, GREM2, GRK5, GRK6, GRM7, GRN, GSN, GUCY1A2, GZMH, H3C1, H3C2, H3C4, H3C6, H4C1, H4C2, H4C3, H4C4, H4C5, H4C6, H4C8, H4C9, HAPLN1, HAPLN3, HAPLN4, HAS3, HBB, HCAR3, HDGF, HFE, HGFAC, HHIP, HLA-B, HLA-C, HLA-DOB, HLA-DPA1, HLA-DPB1, HLA-DQA2, HLA-G, HMGB1, HMOX1, HP, HPSE2, HRG, HS3ST1, HSD3B1, HSPA1A, HSPA1B, HTRA1, HYAL1, HYAL2, HYAL3, IBSP, ICAM4, IFI30, IFITM1, IFNK, IFNL1, IFNL2, IFNL3, IGF2R, IGFALS, IGFBPL1, IGLL1, IGSF8, IHH, IL10RA, IL11, IL12A, IL15RA, IL16, IL17B, IL17D, IL18R1, IL18RAP, IL19, IL1RAP, IL1RN, IL20, IL21, IL21R, IL22RA2, IL24, IL25, IL26, IL27, IL3, IL31, IL32, IL33, IL33R, IL36B, IL36G, IL36RN, IL37, IL38, IL7, IL7R, INHBB, INHBC, INHBE, INS, INS-IGF2, INSL3, INSL4, INSL6, ITGA1, ITGA11, ITGA3, ITGA6, ITGA7, ITGA8, ITGA9, ITGAD, ITGAM, ITGAX, ITIH1, ITIH2, ITIH3, ITIH4, ITIH5, ITLN1, ITPR1, JAG1, JAM2, JAML, KALRN, KCNB2, KCND2, KCNH7, KCNJ10, KCNJ12, KCNJ15, KCNJ16, KCNJ5, KCNJ6, KCNK1, KCNT2, KDM4E, KERA, KIR2DS4, KIR3DL1, KIR3DL2, KISS1, KITLG, KLHL13, KLK15, KLK2, KLK4, KLK5, KLK6, KLRC1, KLRC2, KLRK1, KNG1, KRTDAP, KSR1, KSR2, LACRT, LAD1, LAMP1, LAMP2, LAMP3, LBP, LCAT, LCN1, LCN9, LCT, LECT2, LEPR, LGALS3, LIF, LIFR, LILRA3, LILRA4, LILRA5, LILRA6, LILRB2, LILRB5, LIPC, LIPJ, LIPK, LIPN, LMTK1, LOXL1, LPA, LPAR5, LRP1, LRP8, LRPAP1, LRRC26, LTB4R2, LTBP1, LTBP2, LTBP3, LTF, LUM, LY6K, LY86, LY9, LYPD6, LYZL2, LYZL4, M6PR, MASP2, MAST3, MATN2, MATN3, MATN4, MBL2, MDK, MEPE, METRN, MFAP2, MFGE8, MFNG, MGAT4A, MIA, MIF, MINPP1, MIP, MITF, MLN, MMEL1, MMP24, MMRN1, MPIG6B, MPZ, MPZL3, MR1, MRC2, MSMB, MST1, MT-CO2, MT-ND4, MUC15, MUC3A, MUC7, NAPSA, NCAN, NCR1, NCR2, NCR3, NDFIP1, NECTIN2, NEGR1, NEK5, NELL1, NEU1, NID1, NID2, NMU, NOG, NOTCH2, NOTCH4, NOX5, NPBWR1, NPFF, NPM1, NPNT, NPPB, NPPC, NPW, NPY2R, NR2F6, NR5A2, NRG1, NRG3, NRG4, NRTN, NRXN1, NRXN2, NRXN3, NTM, NTN1, NTN4, NTNG1, NTSR2, NUCB2, NXPE1, OAS1, OBP2B, OC90, OGA, OLFM2, OLFML2B, OPCML, OPTC, ORM1, ORM2, OSTN, OVCH2, P2RX2, P4HB, PAPPA, PAPPA2, PCDH15, PCDHA2, PCOLCE, PCOLCE2, PCSK1, PCSK2, PCSK5, PCSK6, PCSK7, PCYOX1L, PDE2A, PDGFB, PDGFC, PDGFD, PDIA6, PDYN, PDZD2, PEBP4, PENK, PF4, PGA3, PGA4, PGLYRP1, PI16, PIGT, PIK3IP1, PIP5K1C, PKHD1, PLA2G12A, PLA2G15, PLA2G2C, PLA2G4B, PLA2G6, PLA2R1, PLBD1, PLCG2, PLEK, PLOD1, PLSCR4, PLTP, PLXNB1, PNLIPRP1, PODN, POGLUT1, POMC, PPBP, PPIAL4A, PPIAL4C, PPIAL4D, PPIAL4G, PPIL3, PPME1, PPY, PRB2, PRELP, PRG2, PRIMA1, PRKDC, PRKG1, PRL, PRLH, PRMT3, PRNP, PROC, PROCR, PROK1, PROM1, PROZ, PRSS22, PRSS36, PRSS53, PRSS8, PSAP, PSKH1, PSMB11, PTGDS, PTGFRN, PTP4A2, PTPN1, PTPRG, PTPRJ, PVR, PXDN, PYY, PZP, QRFP, QSOX2, RAB35, RELN, RETN, REV3L, RHCE, RLN3, RNASE1, RNASE10, RNASE6, RNASE9, RNASET2, RNLS, RORA, RPN1, RPN2, RPTN, RRH, RSPO3, RTN4R, RYR2, S100A7, SAA1, SAA2, SAA4, SBK1, SBK3, SBSN, SCG2, SCG3, SCG5, SCGB1A1, SCGB1C1, SCGB1D4, SCGB3A2, SCGN, SCN1B, SCNN1D, SCPEP1, SCT, SCUBE1, SCUBE2, SDC4, SELENOS, SELPLG, SEMA3A, SEMA3C, SEMA3F, SEMA3G, SEMA4D, SEMA7A, SERPINA1, SERPINA10, SERPINA12, SERPINA3, SERPINA4, SERPINA5, SERPINA6, SERPINA9, SERPINF1, SERPINF2, SERPING1, SEZ6L2, SFRP2, SFRP4, SFTA2, SFTPC, SFTPD, SGSH, SIAE, SIDT2, SIRPA, SIRPB1, SIRPG, SLAMF1, SLAMF6, SLAMF8, SLC12A4, SLC18A3, SLC4A1, SLC5A3, SLC6A7, SLIT1, SLIT2, SLIT3, SMOC1, SMOC2, SOSTDC1, SPINK1, SPINK4, SPINT1, SPINT2, SPINT3, SPOCK2, SPOCK3, SREBF2, SSR1, SSR2, ST3GAL1, ST3GAL2, ST3GAL3, ST3GAL4, ST6GAL1, STC1, STIM2, STK38L, STK39, SUCNR1, SUMF1, SV2B, SYCN, TAC1, TAFA3, TAFA5, TAPBPL, TAS1R2, TCN1, TCN2, TENM1, TF, TFF1, TFF2, TFF3, TFPI, TFPI2, TG, TGFBR3, TGM2, THBS1, THBS3, THSD4, TIMP2, TINAG, TLK1, TLL2, TMED10, TMED9, TMEFF2, TMSB4X, TNFAIP2, TNFAIP6, TNFRSF11A, TNFRSF11B, TNFRSF13B, TNFRSF14, TNFRSF17, TNFRSF19, TNFRSF21, TNFRSF25, TNFRSF6B, TNFSF13, TNFSF15, TNN, TNR, TNXB, TPT1, TREM1, TRPC1, TRPC4, TRPC5, TRPM1, TRPM7, TRPV2, TSSK2, TTN, TUB, TUBA1B, TUBB3, TULP1, TWSG1, TXNRD2, TXNRD3, ULBP1, ULBP2, UMOD, UPP1, USH2A, USP7, UTS2B, VCAN, VGF, VMO1, VRK1, VSIG2, VSIR, VSTM1, WDR1, WDR5, WFDC2, WFIKKN1, WIF1, WNK1, WNK3, WNT10A, WNT11, WNT16, WNT2, WNT4, WNT5A, WNT5B, WNT6, WNT7A, WNT7B, WNT8A, WNT9B, ZP3, ZP4
